Paper: PMC12228346
Gene lists read by software from the paper's tables and supplementary files (Rummagene). Names were converted to human gene symbols, whatever the organism studied; row order is not kept.

Column: 12951_2025_3563_MOESM1_ESM.docx-0-Gene
Genes (6): MMP13, SOX9, GPX4, ACSL4, DDIT3, GAPDH
